Paper: PMC12516497
Gene lists read by software from the paper's tables and supplementary files (Rummagene). Names were converted to human gene symbols, whatever the organism studied; row order is not kept.

Column: RA-015-D5RA05241F-s001.pdf-1-Unnamed_1
Genes (27): VCP, DYNC1H1, TLN1, CKMT1A, ATP5F1A, CLCA1, UBA1, KRT20, CDH17, ADH1C, AHNAK, TKT, PPIA, FLNA, UGDH, FBN1, ACAA2, GPI, LAP3, ANXA2, GSTP1, MSN, LDHA, C3, FCGBP, TUBA4A, KRT19

Column: RA-015-D5RA05241F-s001.pdf-2-PEBP1
Genes (30): SLC25A5, FGB, LMNB1, SFN, PRDX1, GFPT1, PDIA6, PFN1, RPN1, HADHB, PRDX2, PLS1, XRCC5, RPL4, PARK7, SDHA, CAND1, CANX, DHX9, COPG1, NDUFS1, ACO1, ATIC, HNRNPU, CCT8, COPA, FABP5, CAT, PFKL, UQCRC1

Column: RA-015-D5RA05241F-s001.pdf-3-IGHM
Genes (31): YWHAQ, ANXA5, ACTR2, NANS, AKR1A1, ATP5PO, CTSC, RPS7, GMDS, PRKDC, RPN2, IDH2, APOA1, ERAP1, HPX, AKR1B10, RPLP2, DPYSL2, COPB1, RTCB, SULT1A4, CCT7, SUCLG2, CTSB, SOD1, PRDX3, ME2, EPRS1, EPX, ANXA1, KIF5B

Column: RA-015-D5RA05241F-s001.pdf-4-PSMD2
Genes (32): PPP1CA, TAGLN, PGD, RNASE2, CAPNS1, DNM2, FUCA1, RPL3, F13A1, SRI, ABHD11, RPL7, MYO1C, SUCLG1, NARS1, DDAH1, ATP5PB, EPCAM, PCBP1, PPA2, S100A6, ECH1, ARPC2, TALDO1, ACTBL2, RPL7A, PRPF19, POSTN, AOC3, STAT1, HSD11B2, KPNB1

Column: RA-015-D5RA05241F-s001.pdf-5-CMPK1
Genes (32): RAB14, GSTK1, MAPRE1, KARS1, ATP6V1A, ALDH6A1, HSPB1, CMBL, HNRNPF, ATP1B1, RPL6, NAPRT, TMSB4X, PSMB1, RPL10A, AHSG, TXNRD1, VDAC1, PDXDC1, RPS13, SIAE, ANXA4, MTCH2, DBI, PPP1CC, NNT, LETM1, PRDX4, AHCY, FGA, RPS3, EMILIN1

Column: RA-015-D5RA05241F-s001.pdf-6-ALDH18A1
Genes (32): DCN, COL6A1, RARS1, COXFA4L3, CPT2, RSU1, TMSB10, PSMA1, MTPN, PAICS, CAPZA1, PARP4, NHERF1, DDX3X, ERP29, PSMA2, GLB1, DARS1, CPNE3, COL14A1, CTSS, FKBP4, H2AC20, APMAP, USO1, PGM2, CHGA, PACSIN2, AKR7A2, SF3B1, ETFB, DDT

Column: RA-015-D5RA05241F-s001.pdf-7-HNRNPR
Genes (32): ENO2, CAPZA2, CD2AP, PTPRC, EIF2S3, OLA1, RPL9, GPD2, DDOST, HMGCL, PAFAH1B1, TPR, DLST, SEC22B, ARF4, FUBP1, TKFC, TES, EML4, APRT, PFKP, SCCPDH, CDC42, SF3B3, BDH1, RPL12, TGFBI, AK3, IDH3B, EEF1D, NAPA, A1BG

Column: RA-015-D5RA05241F-s001.pdf-8-PRPS2
Genes (32): FKBP3, PSMD11, SEC13, GLIPR2, NIPSNAP2, BLVRB, NDUFA5, RPS16, FARSB, ABRACL, GPA33, CACYBP, RPS9, H2AZ2, SEC23B, SHMT2, RPS20, ORM1, ARHGAP1, SFXN1, XPNPEP1, ACAT2, ELAVL1, COPE, AGR3, GMPPB, TXN, PARP1, ST13, SSR4, ASL, LAMC1

Column: RA-015-D5RA05241F-s001.pdf-9-PYCARD
Genes (32): MAT2A, PDCD6, ALDH3A2, EIF3D, BASP1, CPPED1, PSMB10, HMGB2, MLEC, SRRT, FLNC, COX5A, LRRC47, API5, RPLP1, ARPC3, NIPSNAP1, ATP1B3, KRT9, SNRPD2, CAPRIN1, GGH, APEH, CNN1, SET, ARPC5, GAA, HP1BP3, STAT3, RCN1, DCTN1, RPL13

Column: RA-015-D5RA05241F-s001.pdf-10-CYB5A
Genes (32): LAD1, COX4I1, AKR1B1, PSMD7, PRKAR1A, ATP5MK, PLPBP, GALM, ALAD, OSTF1, ATP5F1D, FSCN1, CCAR2, SNRPD1, GLO1, REG4, SNRPD3, S100A14, S100A9, PSMA3, RPS21, ABHD10, RBBP4, PHPT1, FAM3D, STOML2, UFL1, ERH, SLC25A11, RPS18, ALDH16A1, PSMC2

Column: RA-015-D5RA05241F-s001.pdf-11-PMM2
Genes (32): NDUFAB1, CLC, ORM2, GNPDA1, KRT2, NDUFB4, SUMO2, H1-3, SUGT1, STRAP, THRAP3, RPS25, PKP3, SCAMP2, TAF15, RPL35, ITIH2, GLRX3, BUB3, LSM2, PSMB2, PURA, UFC1, DIAPH1, FIS1, MYDGF, H3-3A, NIT1, FKBP1A, DENR, H1-5, SDHB

Column: RA-015-D5RA05241F-s001.pdf-12-CCDC47
Genes (32): SRSF7, RPRD1B, TWF1, COX7C, TIMM13, DNAJC3, VWA5A, ERLIN2, USP14, TMX1, FERMT3, PRG2, UBE2V1, TSLIG3B, S100A8, AIMP2, RAB8A, CUTA, PSMD4, PCBD1, GCN1, UBE2I, PCNP, LRRFIP1, MUC13, DDX21, RPL36, EDF1, ABI1, RPS11, BAX, SNRPA

Column: RA-015-D5RA05241F-s001.pdf-13-CRKL
Genes (32): PSMD12, RAB10, RRAS, SF3B5, SCRN1, RPS10, S100A13, FXYD3, ELOB, TFG, CRIP2, ATP5ME, DUT, UBXN1, IFI35, SNX3, RPS27L, CLPP, ACOT13, CASP3, FAU, CASK, EIF2A, NPTN, NDUFA13, EIF4E, S100A4, UQCRQ, AMBP, NDUFA8, PABPN1, UQCR10

Column: RA-015-D5RA05241F-s001.pdf-14-SRP14
Genes (32): BOLA2, MARCKSL1, CDV3, DNAJA1, LAMTOR3, UBE2M, RBM8A, TOM1, FABP2, RPL37A, APOA4, ENTPD1, PFDN2, LSM3, COX17, OSBP, CARHSP1, PHF5A, PITPNB, LHPP, UBE2K, CZIB, RPL34, LUC7L2, PRRC1, DNPH1, BRK1, CAD, CHMP4B, TOR1AIP1, PDLIM7, MESD

Column: RA-015-D5RA05241F-s001.pdf-16-Gene
Genes (15): ASAH1, ITGA1, JCHAIN, APMAP, C3, FGB, HPX, HP, HSP90B1, DCN, FGG, GAA, CTSL, CTSA, CLCA1

Column: RA-015-D5RA05241F-s001.pdf-17-JCHAIN
Genes (10): LUM, LAMC1, JCHAIN, TPP1, POGLUT3, SSR2, STT3B, STT3A, ST14, MUC2
